Paper: PMC9314400 (part 15 of 19)
Source: Rummagene, which extracts columns of genes from supplementary tables. Genes are given as human symbols even where the study used another organism, and not in the table's order.

Column: 41467_2022_31950_MOESM8_ESM.xlsx-CC_SMC_non-DM_DEGs-Unnamed_0
Caption: the result in Supplementary Fig. 3d, Supplementary Fig. 4b, c, g, j, Supplementary Fig. **5**  Supplementary Dataset 5
Genes (786): ABCA6, ABCA8, ABCC9, ABCG2, ABHD14B, ABLIM1, ACAN, ACKR1, ACTB, ACTC1, ADAM15, ADAMTS1, ADCY5, ADD3, ADGRA2, ADGRF5, ADGRL4, ADH1C, ADIRF, ADISSP, ADM, AIF1L, AKAP12, AKAP13, AKR1C1, ALDH1A2, ALDH2, ALKAL2, AMIGO2, ANAPC11, ANG, ANGPT1, ANGPT2, ANGPTL1, ANKDD1A, ANO1, ANP32B, ANXA1, ANXA5, APOC1, APOD, APOE, APOLD1, AR, ARGLU1, ARHGAP29, ARHGEF10, ARHGEF17, ARL4A, ARPC2, ARRDC3, ATF3, ATP1B1, ATP2B1, ATP5MJ, BBX, BCAM, BCL6, BDH2, BEX4, BHLHE40, BLVRB, BMP5, BMPER, BOC, BORCS7, BRD2, BRI3, BST2, BTG2, C11orf96, C12orf57, C12orf75, C14orf132, C1R, C1RL, C3, CAB39L, CABIN1, CALCRL, CAPS, CASQ2, CAT, CAV1, CAV2, CAVIN2, CAVIN3, CCDC3, CCL14, CCN1, CCN2, CCN5, CCND1, CCND3, CCNG2, CCNL1, CCZ1, CD200, CD34, CD44, CD46, CD63, CD74, CD79B, CD81, CD82, CD9, CD93, CDC42EP4, CDH3, CDK2AP2, CDKN1A, CDKN1C, CEBPB, CEBPD, CEMIP2, CFD, CFH, CFLAR, CHCHD2, CHD3, CHD4, CHD9, CHMP1B, CHMP5, CHST7, CILP, CIRBP, CITED2, CKLF, CLDN5, CLEC14A, CLIC5, CLSTN2, CLU, CMTM3, CNN1, CNTFR, COL14A1, COL15A1, COL18A1, COL1A1, COL3A1, COL4A1, COL5A2, COL6A1, COL6A3, COMP, COPZ2, COX7A1, COXFA4, COXFA4L2, CPAMD8, CPE, CPM, CPNE2, CRELD1, CRIM1, CRIP1, CRLF1, CRTAC1, CRTAP, CSGALNACT1, CSRNP1, CSRP1, CSRP2, CTHRC1, CTSK, CXCL12, CXCL14, CXXC5, CYBA, CYGB, CYP1B1, DAAM1, DBI, DCN, DDAH2, DDIT4, DDIT4L, DDX17, DDX5, DEFB1, DENND2B, DEPP1, DES, DGKH, DHRS3, DHRS7, DKK3, DLX5, DNAJA1, DOCK4, DOK5, DPYSL2, DSTN, DUSP1, DUSP5, DUSP6, DYNLT1, ECRG4, EDNRA, EEF1B2, EEF1D, EFR3A, EGFL7, EGR1, EGR2, EGR3, EHD4, EIF3K, EIF3L, EIF4B, EIF5B, ELN, EMCN, EMP1, EMP2, ENDOD1, ENTPD1, EPHA3, EPS8, ESAM, ETS2, EZR, F10, FAM107A, FAU, FBLIM1, FBLN1, FBLN5, FBLN7, FBN1, FDFT1, FGF10, FGF7, FHL1, FHL5, FILIP1, FILIP1L, FKBP5, FLT1, FMO2, FMOD, FN1, FNBP1, FOS, FOSB, FOXC2, FRZB, FSTL1, FTL, FXYD5, FXYD6, GADD45A, GADD45G, GAS1, GAS6, GASK1B, GATD3, GBP1, GCC2, GIMAP7, GLIPR2, GLT8D2, GLUL, GNA11, GNG11, GOLGA4, GOLGA8A, GOLGA8B, GOLGB1, GPRC5C, GPX3, GRN, GSN, GSTM5, GUCY1A1, H1-10, H2AZ2, H3-3B, H4C3, HAGH, HBB, HEBP1, HES1, HES4, HEXIM1, HIGD1A, HLA-B, HLA-C, HLA-DPA1, HLA-DRB1, HLA-E, HMCN2, HNRNPA1, HNRNPC, HOOK1, HS3ST1, HSD11B1, HSD17B6, HSP90AB1, HSPA1B, HSPA8, HSPB6, HSPB8, HTRA1, HYAL2, HYCC1, ICAM2, ID2, ID4, IER5L, IFI27, IFI44L, IFI6, IFIT1, IFRD1, IGF1, IGF2, IGFBP2, IGFBP4, IGFBP5, IGFBP7, IL6ST, IMPDH2, INAFM1, INPP1, INTS6, IPO9, IRF2BP2, ISYNA1, ITGA6, ITGA8, ITIH5, ITM2A, ITM2B, JAG1, JMJD1C, JUNB, JUND, KANK2, KANK3, KCNA5, KCNAB1, KLF2, KLF4, KLF6, KLF9, KLHL23, KMT2E, KRTCAP2, LAMA2, LAPTM4A, LEPR, LGALS1, LGALS3, LGALS3BP, LGI4, LHFPL6, LIFR, LIMA1, LMNA, LMO4, LMOD1, LOXL1, LRATD1, LRRC17, LRRFIP1, LTBP3, LUM, LY6E, MAF, MAFB, MAFF, MAGED2, MAMDC2, MAML2, MAP1B, MARCKSL1, MATN2, MCAM, MCL1, MDFIC, MDK, MEF2C, MFAP5, MFGE8, MGLL, MGP, MGST1, MGST2, MINDY2, MMRN1, MMRN2, MPDZ, MRC2, MRGPRF, MRPL34, MT-ATP6, MT-ATP8, MT-CO1, MT-CO2, MT-CO3, MT-CYB, MT-ND1, MT-ND2, MT-ND3, MT-ND4, MT-ND5, MT1E, MT1M, MT1X, MT2A, MTUS1, MXI1, MXRA8, MYADM, MYC, MYCBP2, MYH10, MYH9, MYL9, MYOC, MZT2B, N4BP2L2, NACA, NAP1L1, NBL1, NCOA7, NCS1, NDRG1, NDRG2, NEDD9, NET1, NEURL1B, NEXN, NFE2L2, NFIC, NFIL3, NFIX, NFKBIA, NFKBID, NFKBIZ, NHERF2, NHLRC3, NKTR, NOP53, NOSTRIN, NOTCH3, NOVA1, NPDC1, NPM1, NR1D1, NR2F2, NR4A1, NR4A2, NRGN, NRP1, NSA2, NUAK1, NUDT4, OAF, ODC1, OGN, OSR1, OSR2, OSTN, P2RX1, PALM, PALMD, PBXIP1, PCDH7, PCNX4, PDE5A, PDGFRA, PDK4, PDLIM1, PDLIM2, PDLIM3, PDLIM4, PECAM1, PER1, PERP, PFDN5, PGAM1, PGAM2, PGF, PGM5, PHF3, PHF5A, PHIP, PHLDA2, PHLDB1, PI16, PIGP, PITX1, PKIG, PLA2G2A, PLAT, PLAU, PLCE1, PLN, PLP2, PLPP1, PLPP3, PLS3, PLXDC2, PLXND1, PMEPA1, PMP22, PNCK, PNISR, PNN, PODN, PODXL, PPDPF, PPDPFL, PPFIBP1, PPM1L, PPP1CB, PPP1R14A, PQBP1, PRCP, PRDM6, PRKAR2B, PRRC2C, PRRX1, PRRX2, PRSS23, PSAP, PSMA2, PSME1, PSME2, PTEN, PTGDS, PTGR1, PTGS2, PTK2, PTN, PTP4A3, PTPRG, PXDC1, RAB11A, RAB34, RAMP2, RAMP3, RAPGEF5, RARA, RARRES1, RARRES2, RASD1, RASIP1, RBM3, RBMS3, RBP7, RERGL, RGCC, RGS16, RGS5, RHOB, RHOBTB3, RHOC, RNASE1, RND3, RNF24, ROMO1, RPL10, RPL10A, RPL13, RPL14, RPL15, RPL18, RPL18A, RPL19, RPL21, RPL22, RPL23A, RPL24, RPL26, RPL27, RPL27A, RPL3, RPL30, RPL32, RPL34, RPL35A, RPL36, RPL36AL, RPL37, RPL37A, RPL38, RPL39, RPL41, RPL5, RPL7A, RPL9, RPLP1, RPS10, RPS11, RPS12, RPS13, RPS14, RPS15, RPS15A, RPS16, RPS19, RPS21, RPS23, RPS24, RPS26, RPS27, RPS27A, RPS29, RPS3, RPS3A, RPS4X, RPS7, RPS8, RPS9, RPSA, RRAD, RSL1D1, RSRP1, RUNX1T1, S100A10, S100A13, S100A4, S100A6, SAMD11, SAP18, SAT1, SCARA3, SCARA5, SCN1B, SCRG1, SCUBE2, SDCBP, SEC61B, SELENOM, SELENOP, SERBP1, SERPINB1, SERPINE1, SERPINF1, SERTAD1, SESN3, SESTD1, SETBP1, SF1, SFRP1, SFRP2, SH3BP5, SHROOM3, SIRAL2, SIVA1, SLC12A2, SLC25A37, SLC25A4, SLC25A6, SLC2A3, SLC38A2, SLC40A1, SLC7A2, SLIT3, SLITRK4, SLPI, SMARCD3, SMOC1, SNAI2, SNCG, SOCS3, SOD3, SORBS1, SORBS2, SORBS3, SOX18, SP100, SPARCL1, SPATS2L, SPEG, SPOCK3, SPRY2, SRD5A2, SRGN, SRPX, STAT3, STC1, STEAP4, STXBP6, SUSD2, SYNE2, SYNPO2, SYT1, TACC1, TAGLN, TAMALIN, TBL1XR1, TBX2, TCEAL1, TCEAL3, TCEAL4, TCF4, TCN2, TDO2, TEK, TFF3, TFPI, TGFB1I1, TGFBR2, TGM2, THBD, TIMP2, TIMP3, TINAGL1, TIPARP, TJP1, TJP2, TLE4, TM4SF1, TMEM100, TMEM176A, TMEM176B, TMEM181, TMEM47, TMSB10, TMTC1, TNC, TNFAIP3, TNFAIP6, TNRC6B, TNRC6C, TNS1, TNS2, TOMM7, TPD52L1, TPGS1, TPM1, TPM2, TPM3, TPPP3, TPT1, TRIB1, TRIM56, TRIP11, TSC22D1, TSC22D3, TSHZ2, TSPAN3, TSPAN5, TSPAN7, TSPAN8, TTLL7, TUBA1A, TXNIP, UACA, UAP1, UBA52, UBALD2, UBC, UBE2B, UBXN1, UTRN, VAMP5, VAPA, VASN, VCL, VMP1, VWF, WFDC1, WFDC2, WSB1, XAF1, YBX3, YPEL3, ZBTB16, ZC3H11A, ZEB2, ZFAND5, ZFHX3, ZFHX4, ZFP36, ZFP36L1, ZNF37A, ZNF385D, ZNF503

Column: 41467_2022_31950_MOESM8_ESM.xlsx-PI16_FB_DMED_DEGs-Unnamed_0
Caption: the result in Supplementary Fig. 3d, Supplementary Fig. 4b, c, g, j, Supplementary Fig. **5**  Supplementary Dataset 5
Genes (544): ABCA6, ABI3BP, ABL1, ABL2, ACKR3, ACTA2, ACTB, ACTG1, ACTG2, ADAMTS1, ADGRD1, ADH1B, ADM, AHNAK2, AHR, AKR1C1, AKR1C2, AKR1C3, ALDH1A1, ALDH1A3, AMD1, AMOTL2, ANGPT1, ANGPTL2, ANGPTL7, ANK2, APOE, AR, ARF4, ARID5A, ARID5B, ARL4D, ASPN, ATF3, ATF4, ATP1A1, ATP1B3, ATP2B1, ATP5F1E, AXL, B4GALT1, BAG2, BAG3, BGN, BMAL1, BMPER, BRD2, BTG1, BTG2, BTG3, BZW1, C11orf24, C11orf96, C1QTNF7, C1S, CAB39L, CALD1, CALM1, CAMK2N1, CAV1, CCDC107, CCDC71L, CCDC85B, CCL2, CCN1, CCN2, CCND1, CCND2, CCNL1, CD74, CD9, CDK2AP1, CDKN1A, CDV3, CEBPB, CEBPD, CFD, CFH, CFL1, CHD1, CHMP1B, CILP, CITED4, CLU, CNN1, COL14A1, COL1A1, COL1A2, COL3A1, COL6A3, COMMD6, COMP, COQ10B, CREB5, CREM, CRISPLD2, CRLF1, CRYAB, CSRNP1, CSRP1, CTHRC1, CTSH, CXCL14, CXCL2, CYCS, CYP1B1, CYTL1, DBP, DDB2, DDIT3, DDX17, DDX21, DDX24, DDX3X, DDX5, DEFB1, DES, DHRS3, DIO2, DLX5, DNAJA1, DNAJB1, DNAJB4, DPT, DUSP1, DUSP5, DUSP6, DUSP8, DYNLL1, EBF1, ECM1, ECRG4, EFEMP1, EGR1, EGR2, EGR3, EIF1, EIF4A1, EIF4A3, EIF4G2, EIF5, EMP1, EMP3, ERAP2, ERF, ERRFI1, ETF1, ETS2, EZR, F3, FAM133B, FAM53C, FAXDC2, FBLN1, FBLN2, FERMT2, FGF7, FHL1, FHL2, FILIP1L, FLNA, FMO2, FMOD, FNDC1, FOS, FOSB, FOSL2, FST, FSTL3, FUS, FXYD6, G0S2, GABARAPL1, GADD45B, GBP1, GEM, GFPT2, GGT5, GOLIM4, GPRC5A, GPX3, GPX4, GRINA, H2AX, H2AZ1, H3-3B, HES1, HEY1, HLA-A, HLA-C, HLA-E, HLF, HNMT, HNRNPA0, HNRNPAB, HOXA10, HOXA13, HPSE2, HSD11B1, HSP90AA1, HSP90AB1, HSPA1A, HSPA1B, HSPA8, HSPB1, HSPB6, HSPB8, HSPH1, HTRA1, ICAM1, ID1, ID2, ID3, ID4, IER2, IER3, IER5, IER5L, IFI16, IFI27L2, IFIT1, IFIT3, IFITM1, IFRD1, IGF1, IGF2, IGFBP2, IGFBP4, IGFBP5, IGFBP7, IL32, IRF1, ITGA5, ITGBL1, ITM2A, JDP2, JUN, JUNB, JUND, KCNE4, KDM6B, KIF5B, KITLG, KLF10, KLF2, KLF4, KLF5, KLF6, KLF9, KLHL21, KPNA2, KRTCAP2, LDHA, LEPR, LITAF, LMCD1, LMNA, LMO3, LOXL1, LRP6, LRRFIP1, LTBP1, LUM, MAF, MAFB, MAFF, MAP1LC3B, MAP4K4, MAPK1IP1L, MAPRE1, MARCKS, MARCKSL1, MAT2A, MCL1, MEDAG, MEOX1, METRNL, MGAT1, MGP, MIDN, MKNK2, MLF1, MMP23B, MMP3, MRPS6, MT-ATP6, MT-CO1, MT-CO2, MT-CO3, MT-CYB, MT-ND1, MT-ND2, MT-ND3, MT-ND4, MT-ND4L, MT-ND5, MT1A, MT1E, MTUS1, MXRA5, MXRA7, MYADM, MYC, MYH11, MYL9, MYLK, MYOC, NAMPT, NBL1, NCOA7, NDUFA13, NDUFB1, NECTIN2, NEU1, NEXN, NFE2L2, NFIB, NFIL3, NFIX, NFKBIA, NFKBIZ, NNMT, NOVA1, NR1D2, NR4A1, NR4A2, NR4A3, NTRK2, NUDT4, NUFIP2, OLFML2A, OSR1, OSR2, PALLD, PBX1, PCDH18, PCOLCE2, PDE4DIP, PDK4, PDLIM2, PDLIM3, PDZRN4, PEMT, PENK, PER1, PER2, PER3, PET100, PFDN5, PGF, PGM2L1, PHLDA1, PHLDA2, PHLDA3, PI16, PID1, PITPNC1, PLA2G2A, PLAUR, PLCG2, PLEKHA5, PLEKHF1, PLK2, PLK3, PLPP3, PLXDC1, PNRC2, PODN, PPP1R10, PPP1R14A, PPP1R15A, PPP1R15B, PRRX1, PRSS23, PTGDS, PTGS2, PTMA, PTN, PXDC1, PYCARD, RAB11A, RAB13, RAB32, RARRES1, RASD1, RBBP6, RBM43, RBM8A, RBMS1, RDH10, RGCC, RGS2, RGS3, RHOB, RNF13, ROMO1, RPL13A, RPL22, RPL26, RPL30, RPL32, RPL34, RPL35, RPL35A, RPL36, RPL36A, RPL36AL, RPL37, RPL37A, RPL38, RPL39, RPL41, RPRM, RPS10, RPS15A, RPS17, RPS19, RPS20, RPS21, RPS23, RPS24, RPS26, RPS27, RPS27A, RPS27L, RPS28, RPS29, RPS9, RRAD, RSL1D1, RSRP1, RTL8C, RTN4, RYBP, S100A11, S100A13, S100A4, S100A6, SAP18, SASH1, SAT1, SBDS, SCARA5, SELENOK, SELENOS, SEMA4A, SERPINE1, SERTAD1, SFPQ, SFRP2, SGK1, SIRAL2, SIX1, SIX2, SKIL, SLC19A2, SLC25A5, SLC2A3, SLC38A2, SLC40A1, SLC5A3, SMARCA1, SMOC2, SOCS1, SOCS3, SOD2, SOD3, SPARC, SPOCK3, SPRY2, SPSB1, SPTAN1, SPTBN1, SQSTM1, SRD5A2, SRSF3, SSR3, ST3GAL4, STAT3, STX12, SULF1, SVEP1, SYNPO2, TAGLN, TAGLN2, TBX3, TCEAL9, TGM2, THBS1, THBS4, TIMP1, TIMP3, TIPARP, TLNRD1, TNFAIP6, TNFRSF12A, TNFSF10, TOB1, TOMM7, TOP1, TPM1, TPM2, TPM4, TRIB1, TSC22D1, TSC22D2, TSC22D3, TSHZ2, TSKU, TSPYL2, TTC3, TUBA1A, TUBB, TUBB2A, TUBB4B, TUBB6, UAP1, UBB, UBC, UBE2D3, UBE2S, UGDH, UQCR11, UQCRB, VAMP5, VASN, VCAN, WBP4, WEE1, XBP1, YBX3, YWHAG, YWHAH, YWHAZ, ZBTB21, ZC3H12A, ZC3HAV1, ZFAND5, ZFHX4, ZFP36, ZFP36L1, ZFP36L2, ZNF331, ZYX

Column: 41467_2022_31950_MOESM8_ESM.xlsx-PI16_FB_non-DM_DEGs-Unnamed_0
Caption: the result in Supplementary Fig. 3d, Supplementary Fig. 4b, c, g, j, Supplementary Fig. **5**  Supplementary Dataset 5
Genes (514): ACKR3, ACTA2, ACTB, ADAMTS1, ADGRL3, ADH1B, ADM, AHNAK, AHNAK2, AKAP9, AKIRIN1, AKR1C2, ALDH1A3, AMD1, ANGPTL7, APOD, APP, ARID5B, ARPC1B, ARRDC3, ASPN, ATF3, ATP2B1, ATP5F1E, ATP6V0D1, B3GLCT, BASP1, BBLN, BBX, BCL6, BEX3, BEX4, BGN, BLVRB, BMPER, BRI3, BTG2, BTG3, BZW1, C11orf96, C1QTNF7, CAB39L, CALD1, CAPG, CAVIN1, CAVIN2, CCDC71L, CCDC80, CCL2, CCN1, CCN2, CCN5, CCNG2, CD248, CD44, CD79B, CD81, CD9, CDKN1A, CEBPB, CEBPD, CES1, CFD, CFH, CHMP1B, CILP, CITED2, CITED4, CKB, CLEC11A, CLIC1, CLTA, CLU, CMKLR1, CMYA5, CNN1, COL14A1, COL15A1, COL18A1, COL1A1, COL3A1, COL4A2, COL6A3, COMP, COPRS, CPAMD8, CPE, CPM, CREB5, CRIP1, CRIP2, CRISPLD2, CRLF1, CSRNP1, CSRP1, CST3, CTHRC1, CTSH, CXCL12, CXCL14, CXXC5, CYCS, CYP1B1, DDB2, DDIT3, DDIT4, DDX17, DDX21, DDX24, DDX3X, DDX3Y, DDX5, DIRAS3, DLX5, DNAJA1, DNAJB1, DNAJB4, DPT, DUSP1, DUSP8, ECRG4, EDIL3, EEF1D, EFEMP1, EGR1, EGR2, EIF5, ELN, EMP2, EMP3, ENPP1, EPHX1, ERRFI1, EVA1B, EZR, F10, F2R, F3, FAM133B, FAM53C, FAS, FBLN1, FBN1, FGF10, FGF7, FHL2, FILIP1L, FKBP5, FMO2, FNDC1, FOS, FOSB, FOSL2, FST, FTH1, FTL, FXYD1, FXYD5, FXYD6, G0S2, GABARAPL1, GADD45A, GADD45B, GADD45G, GALNT15, GAS1, GATD3, GBP1, GDF10, GJA1, GLIPR1, GLT8D2, GLUL, GOLGB1, GPX1, GPX3, GPX4, GSTM3, GSTM5, H1-0, H3-3B, HAS2, HBA2, HBB, HCFC1R1, HES1, HEXIM1, HLA-C, HLA-DRA, HMCN2, HNRNPA0, HNRNPA2B1, HOOK1, HS3ST1, HSD11B1, HSPA1B, HSPB6, HSPG2, HTRA1, ID2, ID3, IER2, IER3, IER5L, IFI27, IFI6, IFITM3, IGF1, IGF2, IGFBP2, IGFBP3, IGFBP5, IGFBP7, INTS6, IRF1, IRF2BP2, IRS2, ITGBL1, ITM2A, JDP2, JMJD1C, JUNB, JUND, KANK2, KCTD12, KLF10, KLF2, KLF4, KLF5, KLF6, KLF9, LAMA2, LEPR, LGALS3, LGALS3BP, LGI4, LMCD1, LMO2, LRP1, LRRC17, LTBP2, MAFF, MAGED2, MAP1A, MAP9, MARCKSL1, MATN2, MCL1, MDK, MEIS2, MEOX1, MFAP5, MGP, MIDEAS, MMP2, MRC2, MT-ATP6, MT-CO1, MT-CO2, MT-CO3, MT-CYB, MT-ND1, MT-ND2, MT-ND3, MT-ND4, MT-ND4L, MT-ND5, MT1A, MT1E, MT1M, MT1X, MT2A, MXRA5, MYADM, MYC, MYH11, MYLK, MYOC, N4BP2L2, NACA, NAMPT, NAV3, NBL1, NBN, NCOA7, NEXN, NFIL3, NFIX, NFKBIA, NFKBIZ, NKTR, NOP53, NOVA1, NPC2, NPNT, NPR3, NR4A1, NR4A2, NUDT4, OGN, OLFML2A, OLFML2B, OSR2, PALLD, PARM1, PCOLCE2, PDGFRB, PDK4, PDLIM2, PDLIM3, PER1, PER2, PERP, PFDN5, PGF, PGRMC1, PHGDH, PHLDA1, PHLDA3, PIM1, PLA2G2A, PLEC, PLP2, PLPP3, PLSCR4, PLXDC1, PLXDC2, PNISR, PNRC1, PPDPF, PPL, PPM1L, PPP1CB, PPP1R15A, PPP1R15B, PRNP, PRRX1, PRRX2, PSAP, PTGDS, PTGER3, PTGES, PTGIR, PTGS2, PTMS, PTN, PTPRS, PXDC1, PYCARD, RAB13, RACK1, RARRES1, RASD1, RBM3, RBM39, RERGL, RGCC, RGS2, RGS5, RHOB, RHOU, RPL10, RPL10A, RPL11, RPL13, RPL14, RPL15, RPL18, RPL18A, RPL19, RPL21, RPL26, RPL27, RPL27A, RPL3, RPL30, RPL32, RPL34, RPL35, RPL35A, RPL36, RPL36AL, RPL37, RPL39, RPL7A, RPL9, RPLP1, RPRM, RPS11, RPS12, RPS14, RPS15A, RPS16, RPS18, RPS19, RPS2, RPS21, RPS23, RPS24, RPS27, RPS27A, RPS27L, RPS28, RPS4X, RPS5, RPS6, RPS7, RPS9, RTL8C, S100A10, S100A11, S100A13, S100A4, S100A6, SARAF, SAT1, SAV1, SBDS, SCN7A, SELENBP1, SELENOP, SERPINE1, SERPINE2, SERPINF1, SERTAD1, SFPQ, SH3BGRL3, SHOX2, SIGIRR, SIX1, SIX2, SLC19A2, SLC2A3, SLC38A2, SLPI, SMARCA1, SMOC1, SMOC2, SOCS3, SOD2, SOD3, SON, SOX4, SPARCL1, SPATS2L, SPOCK3, SPRY1, SRD5A2, SRPX, SSR3, STC1, STX12, SULF1, SYNPO2, SYT1, TCEAL2, TCEAL7, TCEAL9, TCF4, TFPI, THBS1, THBS4, TIPARP, TLE4, TMEM100, TMEM176A, TMEM176B, TMSB10, TMSB4X, TNFRSF12A, TNXB, TOMM7, TOPORS, TPD52L1, TPM2, TPM4, TRA2B, TRIB1, TRIM47, TSC22D1, TSC22D2, TSC22D3, TSHZ2, TSKU, TSPAN8, TSPO, TSPYL2, TUBA1A, TUBB, TXNIP, TYMP, UAP1, UBA52, UBALD2, UBC, UBE2B, UGCG, USP53, VAMP2, VCAM1, VCAN, VIM, VLDLR, VMP1, VWF, WEE1, XBP1, YBX1, ZBTB16, ZFAND5, ZFP36, ZFP36L1, ZFP36L2, ZNF503

Column: 41467_2022_31950_MOESM8_ESM.xlsx-COMP_FBDMED_DEGs-Unnamed_0
Caption: the result in Supplementary Fig. 3d, Supplementary Fig. 4b, c, g, j, Supplementary Fig. **5**  Supplementary Dataset 5
Genes (645): ABCA6, ABL2, ABLIM1, ACKR3, ACTA2, ACTB, ACTG1, ACTG2, ADAMTS1, ADGRD1, ADH1B, ADM, AHNAK2, AHR, AKR1C2, AKR1C3, ALDH1A1, AMD1, AMOTL2, ANGPT1, ANGPTL2, ANGPTL4, ANK2, ANKRD37, AOPEP, APOC1, AR, ARF4, ARHGAP12, ARHGAP18, ARHGDIB, ARID5A, ARID5B, ARL6IP5, ARLN, ASPN, ATF3, ATP1A1, ATP1B3, ATP2B1, ATP5F1E, ATP5ME, ATP5MK, AXL, BAG2, BAG3, BCL7B, BGN, BMAL1, BRD2, BTG1, BTG2, BTG3, BTN3A2, BZW1, C11orf24, C11orf96, C1QTNF7, C1S, CAB39L, CADM1, CALM1, CAMK2D, CAMK2N1, CAST, CAT, CAV1, CBR3, CCDC107, CCDC8, CCDC85B, CCL2, CCN1, CCN2, CCN5, CCND2, CCNG2, CCNI, CCNL1, CCT2, CD151, CD74, CDC5L, CDKN1A, CDO1, CDV3, CEBPB, CEBPD, CEP126, CERCAM, CFD, CFH, CFL1, CHD1, CHMP1B, CHSY1, CILP, CITED2, CITED4, CKB, CLIC1, CLIP1, CLTB, CNN1, COL14A1, COL1A1, COL1A2, COL3A1, COL5A2, COL5A3, COL6A3, COLGALT2, COMMD6, COMP, COMT, COQ10B, COX7C, CPE, CREB5, CREM, CRIP2, CRISPLD2, CRYAB, CSRNP1, CSRP1, CTHRC1, CTSH, CUL4B, CXCL12, CXCL14, CYCS, CYP1B1, CYTL1, DBP, DDB2, DDX21, DDX24, DDX3X, DDX5, DEFB1, DES, DLX5, DNAJA1, DNAJB1, DNAJB4, DPT, DSEL, DUSP1, DUSP6, DUSP8, DYNLL1, EBF1, ECM2, ECRG4, EFEMP1, EGFL7, EGFR, EGR1, EGR2, EGR3, EIF1, EIF4A1, EIF4A3, EIF4G2, ELL2, ELOB, EMP1, EMP3, EPHX1, ERAP2, ERF, ERRFI1, ETF1, EVL, EZR, F3, FAM107B, FAM110B, FAM133B, FAM180B, FAM53C, FAXDC2, FBLN1, FBLN2, FBN1, FERMT2, FGF2, FGF7, FGL2, FHL1, FHL2, FILIP1L, FLCN, FLNA, FMO2, FMOD, FN1, FOS, FOSB, FOSL2, FOXN3, FOXP1, FST, FSTL3, FXYD6, G0S2, GABARAPL1, GADD45B, GATM, GBP1, GDF10, GEM, GFPT2, GLIPR1, GOLIM4, GPRC5A, GPX3, GRAMD2B, GRINA, H2AX, H2AZ1, H3-3B, HAS2, HBA2, HBB, HES4, HEXB, HEY1, HIGD1A, HIPK3, HLA-A, HLA-C, HNMT, HNRNPA0, HNRNPAB, HOXA10, HOXA13, HPSE2, HSD11B1, HSP90AA1, HSP90AB1, HSP90B1, HSPA1A, HSPA1B, HSPA8, HSPB8, HSPH1, ICAM1, ID1, ID3, ID4, IER2, IER3, IFI16, IFI27L2, IFIT2, IFIT3, IFITM1, IFRD1, IGF1, IGFBP2, IGFBP4, IGFBP5, IGFBP6, IGFBP7, IL15RA, IL32, INMT, IRF1, IRX3, ISL1, ISLR, ITGA5, ITGBL1, ITM2A, IWS1, JDP2, JUN, JUNB, JUND, KANK2, KCNE4, KCTD12, KIF5B, KITLG, KLF2, KLF4, KLF6, KLF9, LAMA2, LAMA4, LAMTOR1, LAYN, LDHA, LIMA1, LITAF, LMCD1, LMNA, LOX, LOXL1, LRP6, LRRFIP1, LTBP1, LUM, MAF, MAFF, MAP1LC3B, MAP4K4, MAPK1IP1L, MAPRE1, MARCKS, MARCKSL1, MAT2A, MBP, MCL1, MDK, MEDAG, MEOX1, METRNL, MFGE8, MGAT1, MIDN, MLF1, MLLT11, MMP23B, MMP3, MRPS6, MT-ATP6, MT-CO1, MT-CO2, MT-CO3, MT-CYB, MT-ND1, MT-ND2, MT-ND3, MT-ND4, MT-ND4L, MT-ND5, MT1A, MT1X, MT2A, MTUS1, MXRA5, MYADM, MYC, MYCBP2, MYH11, MYL12A, MYL9, MYLK, MYOC, NAMPT, NCOA7, NDUFB1, NECTIN2, NEU1, NEXN, NFATC1, NFATC2, NFIB, NFIL3, NFIX, NFKBIA, NFKBIZ, NFYB, NNMT, NOTCH3, NOVA1, NPNT, NR1D2, NR2F2, NR4A1, NR4A2, NR4A3, NRP1, NTRK2, NUAK1, NUDT4, NUFIP2, OAT, OLFML2A, OSR2, P4HA3, PALLD, PBX1, PCDH18, PCLO, PCOLCE2, PCSK7, PDE4B, PDE4D, PDE5A, PDGFRA, PDK4, PDLIM2, PDLIM3, PDLIM4, PDLIM7, PDPN, PDS5B, PEMT, PENK, PER1, PER2, PER3, PFDN5, PFN1, PGF, PGM2L1, PHLDA1, PHLDA2, PHLDA3, PI16, PID1, PIK3R1, PIM1, PITPNC1, PKDCC, PLAUR, PLCG2, PLEKHA5, PLEKHF1, PLEKHO1, PLK3, PLOD2, PLPP3, PLTP, PNRC2, PPDPF, PPDPFL, PPL, PPP1R12B, PPP1R14A, PPP1R15A, PPP1R3B, PRELP, PROCR, PRRX1, PRSS12, PTGDS, PTGIS, PTGS2, PTMA, PTN, PTP4A1, PXDC1, RAB11A, RAB32, RARRES2, RASD1, RBBP6, RBM43, RBM8A, RCAN1, RGCC, RGMA, RGS2, RGS3, RHOB, RHOBTB3, RHOQ, RIN2, RND3, RNF213, RPL13A, RPL22, RPL26, RPL30, RPL32, RPL34, RPL35, RPL35A, RPL36, RPL36A, RPL37, RPL37A, RPL38, RPL39, RPL41, RPRM, RPS10, RPS13, RPS15A, RPS19, RPS21, RPS23, RPS24, RPS27, RPS27A, RPS27L, RPS28, RPS29, RPS3A, RRAD, RSL1D1, RTL8C, RTN4, S100A10, S100A11, S100A13, S100A16, S100A4, S100A6, SASH1, SAT1, SBDS, SELENOK, SEMA4A, SERPINE1, SERTAD1, SESN3, SFRP1, SFRP2, SFRP4, SGCA, SGK1, SH3PXD2B, SIRAL2, SIX1, SIX2, SLC16A7, SLC19A2, SLC20A1, SLC25A37, SLC25A4, SLC2A3, SLC38A1, SLC38A2, SLC3A2, SLC40A1, SLC5A3, SLC9A9, SLIRP, SMAD9, SMOC2, SNX3, SOBP, SOCS1, SOCS3, SOD2, SOD3, SOX4, SPARC, SPHK1, SPOCK1, SPON1, SPRY1, SPTSSA, SQSTM1, SRSF3, SSPN, ST3GAL5, STAT3, STX12, SULF1, SULF2, SVEP1, SVIP, SYNCRIP, SYNPO2, TAGLN, TAGLN2, TBL1XR1, TCEAL9, TCF4, TCF7L1, TFDP2, TGM2, THBS1, THBS2, THBS4, THRA, TIMM10, TIMP1, TIMP3, TIPARP, TLNRD1, TM4SF1, TMEM165, TMEM176A, TMEM204, TMEM258, TNFAIP6, TNFRSF12A, TNFSF10, TNRC6B, TOB1, TOMM7, TOP1, TPM1, TPM2, TPM4, TPPP3, TRA2B, TRAPPC2L, TRIB1, TSC22D2, TSC22D3, TSHZ2, TSKU, TSPYL2, TTC3, TUBA1A, TUBA1C, TUBB, TUBB2A, TUBB4B, TUBB6, TXN, TXNIP, TXNRD1, UACA, UAP1, UBC, UBE2A, UBE2D3, UBE2S, UBL3, UGDH, UQCRB, VASN, VCP, VMP1, VWF, WEE1, XAF1, XBP1, YPEL3, YWHAG, YWHAH, YWHAZ, ZBTB21, ZC3H12A, ZC3H6, ZC3HAV1, ZFAND5, ZFHX4, ZFP36, ZFP36L2, ZMAT3, ZNF292, ZNF331, ZNF503, ZNF704, ZYX

Column: 41467_2022_31950_MOESM8_ESM.xlsx-COMP_FB_non-DM_DEGs-Unnamed_0
Caption: the result in Supplementary Fig. 3d, Supplementary Fig. 4b, c, g, j, Supplementary Fig. **5**  Supplementary Dataset 5
Genes (567): A2M, ABLIM1, ACKR3, ACTA2, ACTB, ADAMTS1, ADAMTS4, ADGRL3, ADH1B, ADIRF, ADM, AHNAK, AHNAK2, AKIRIN1, AKR1C1, ALDH1A3, AMOTL2, ANAPC5, ANGPT2, ANGPTL1, AOC3, AOPEP, APOC1, APOD, AQP1, ARHGDIB, ARID5B, ARLN, ARRDC3, ASPN, ATF3, ATP2B1, ATP5F1E, ATP6V0D1, BAG2, BASP1, BBLN, BCL6, BEX3, BEX4, BGN, BTG2, C11orf96, C14orf132, C1QTNF7, C1orf54, CAB39L, CADM1, CALD1, CAMK2N1, CARHSP1, CAVIN1, CAVIN2, CCDC71L, CCL2, CCN1, CCN2, CCNG2, CCNL1, CD302, CD55, CD79B, CD9, CDA, CDK2AP1, CDKN1A, CEBPB, CEBPD, CES1, CFD, CFH, CHST7, CILP, CITED2, CITED4, CLK1, CLU, CMKLR1, CNN1, COL14A1, COL15A1, COL1A1, COL1A2, COL3A1, COL4A1, COL4A2, COL5A3, COL6A1, COL6A3, COLEC12, COMP, COPRS, CPE, CPVL, CRABP2, CREB5, CRISPLD2, CRYAB, CSRNP1, CSRP1, CSRP2, CST3, CTHRC1, CXCL12, CXXC5, CYCS, CYP4B1, CYSTM1, CYTL1, DDB2, DDX21, DDX5, DHRS3, DIRAS3, DLX5, DNAJA1, DNAJB1, DNAJB4, DPT, DPYSL3, DUSP1, DUSP6, DUSP8, ECM2, ECRG4, EDIL3, EEF1D, EFEMP1, EGR1, EGR2, EGR3, EIF1B, EIF4H, ELL2, ELN, EMP1, EMP2, EMP3, ENDOG, EPHX1, ERRFI1, EZR, F10, F2R, F3, FAU, FAXDC2, FBLN1, FBLN5, FBN1, FEM1C, FGF7, FGFBP2, FGFR1, FGFR1OP2, FGL2, FHL1, FILIP1, FILIP1L, FKBP5, FLCN, FN1, FOS, FOSB, FOSL2, FST, FSTL3, FTH1, FXYD1, FXYD5, FXYD6, G0S2, GABARAPL1, GADD45B, GADD45G, GALNT15, GAS1, GAS7, GATD3, GBP1, GEM, GFRA1, GLIPR1, GLT8D2, GLUL, GOLGA8A, GOLIM4, GPRC5A, GPX3, GPX4, GSN, GSTM3, GSTM5, HAS2, HES1, HEXIM1, HEY1, HLA-DRA, HMCN2, HSD11B1, HSP90AB1, HSPA1A, HSPA1B, HSPA8, HSPB6, HSPG2, HTRA3, ID3, IER2, IER3, IER5, IER5L, IFI16, IFI6, IFIT1, IFITM2, IFITM3, IGF1, IGFBP2, IGFBP3, IGFBP5, IGFBP6, IGFBP7, IL1R1, IL32, INMT, INTS6, IQGAP2, IRF1, IRF2BP2, ITGBL1, ITM2A, ITPKC, JDP2, JUNB, JUND, KANK2, KCNE4, KITLG, KLF10, KLF2, KLF4, KLF6, KLF9, LAMA2, LAMC1, LGALS3, LGALS3BP, LGI4, LMO2, LMOD1, LOXL1, LRP1, LRP6, LRRC32, LRRN3, LTBP2, MAF, MAFF, MAP1A, MAP1LC3B, MAP4K4, MAP9, MARCKSL1, MBP, MCL1, MEDAG, MEF2C, MEOX1, METRNL, MFAP5, MFGE8, MIDN, MLF1, MMP3, MPG, MT-ATP6, MT-CO1, MT-CO2, MT-CO3, MT-CYB, MT-ND1, MT-ND2, MT-ND3, MT-ND4, MT-ND4L, MT-ND5, MT1A, MT1E, MT1M, MT1X, MT2A, MXRA5, MXRA7, MYADM, MYC, MYH11, MYL9, MYLK, MYOC, NACA, NAMPT, NBL1, NDUFB7, NEXN, NFIL3, NFIX, NFKBIA, NFKBIZ, NFYB, NNMT, NOP53, NOVA1, NPNT, NPR3, NR4A1, NR4A2, NRIP1, NUAK1, NUDT4, NXT1, OAT, OLFML2A, OSR2, PALLD, PAMR1, PCDH18, PCDH7, PCLO, PCOLCE2, PDGFD, PDGFRB, PDK4, PDLIM3, PDZRN4, PEMT, PER1, PER2, PERP, PFDN5, PGF, PHLDA1, PHLDA3, PHLDB1, PI16, PIM1, PLA2G2A, PLAUR, PLEC, PLPP1, PLPP3, PLXDC2, PNRC1, PPDPF, PPDPFL, PPP1CB, PPP1R12B, PPP1R14A, PPP1R15A, PPP1R15B, PPP3CA, PRP4K, PRRX1, PRRX2, PRSS12, PSAP, PSMB4, PTGDS, PTGER3, PTGES, PTGS2, PTN, PTPRS, PXDC1, RAB11A, RACK1, RARRES2, RASD1, RBM3, RBPMS, RERGL, RGCC, RGS2, RGS3, RGS5, RHOB, RND3, RNF13, RPL10, RPL10A, RPL11, RPL13, RPL14, RPL15, RPL18, RPL18A, RPL19, RPL21, RPL22, RPL23A, RPL24, RPL26, RPL27, RPL27A, RPL28, RPL3, RPL30, RPL32, RPL34, RPL35, RPL35A, RPL36, RPL36AL, RPL37, RPL37A, RPL39, RPL5, RPL7A, RPL9, RPLP1, RPLP2, RPS10, RPS11, RPS12, RPS13, RPS14, RPS15, RPS15A, RPS16, RPS18, RPS19, RPS2, RPS21, RPS23, RPS24, RPS25, RPS27, RPS27A, RPS27L, RPS28, RPS29, RPS3A, RPS4X, RPS5, RPS6, RPS7, RPS9, RPSA, RRBP1, RTL8C, S100A10, S100A13, S100A16, S100A4, S100A6, SASH1, SAT1, SAV1, SBDS, SCARA5, SCG2, SCRG1, SELENBP1, SERPINE1, SERPINE2, SERPINF1, SERPING1, SERTAD1, SFRP1, SFRP4, SGCA, SH3BP5, SHOX2, SIGIRR, SIRAL2, SIX1, SIX2, SLC19A2, SLC25A37, SLC29A1, SLC2A3, SLC38A2, SLITRK4, SLPI, SMARCA1, SMOC1, SOCS3, SOD2, SOX4, SPARC, SPARCL1, SPECC1, SPOCK1, SPRY2, SPTAN1, SRPX, SRSF7, SSR3, STX12, SULF2, SVEP1, SYNPO2, TAGLN, TCN2, TFPI, TGFB1, TGM2, THBS1, THBS2, THBS4, THY1, TIPARP, TLCD4, TLE4, TMEM100, TMEM165, TMEM176A, TMEM176B, TMSB10, TNFRSF12A, TNFSF10, TNRC6C, TNXB, TOMM7, TOP1, TOPORS, TPM1, TPM2, TPPP3, TPT1, TRA2B, TRAPPC2L, TRIB1, TRIM47, TSC22D1, TSC22D2, TSC22D3, TSHZ2, TSPAN8, TSPO, TSPYL1, TSPYL2, TUBA1A, TUBB, TXNIP, TYMP, UAP1, UBA52, UBALD2, UBC, UBE2D3, UGCG, UQCRB, VAMP2, VCAN, VMP1, VPS13D, VWF, WEE1, XBP1, YBX1, ZBTB16, ZCCHC24, ZFAND5, ZFP36, ZFP36L2, ZMAT3
